Paper: PMC13753672 (part 41 of 61)
Source: Rummagene, which extracts columns of genes from supplementary tables. Genes are given as human symbols even where the study used another organism, and not in the table's order.

Column: PTR-40-6154-s001.xlsx-Sheet1-Unnamed_130
Genes (572): GLB1, RNPEPL1, ATP1B1, EMX2, HMOX1, CCT6B, STXBP2, CLCN2, FAM180A, NEMP1, ADH7, OGDHL, GALNT15, UTP14C, NECTIN1, UBD, ANKS1A, ATOSB, RAB4A, TPD52, FGA, ABHD12, TMEM267, HAGH, FAF1, PHETA1, CELSR1, FAIM2, UQCRC1, TNS4, DUSP4, LIPA, RXRB, H2AC19, ANGPT4, SPN, CD68, NDRG3, DISP3, CCM2, TXNRD1, PSMB3, TEDC2, TIMM10, PRPS1, CCDC194, JADE3, HSPB1, PLET1, KANK3, IFT57, PDE1B, ADAT2, LPIN3, TMEM132A, PHC1, FGF2, GDNF, CDK18, HSPA1B, LGALS8, NDUFS7, HDC, DAPK1, ST6GALNAC4, TCN1, METTL6, ZXDA, ZBTB9, ANKZF1, ABCD4, SCRN2, ABCC10, PIK3R5, SFN, SLC40A1, ROBO1, SMIM12, FEN1, DSN1, RELT, SCN10A, CCDC163, PRDM15, MADD, TPMT, MLLT6, IL17F, FCF1, SCAMP1, STX11, ACSL6, UNC5A, PLIN4, SAMD11, BOC, OPRL1, PEX14, AKAP10, PACC1, NOS2, TREML4, LDLRAD4, NID1, METTL17, CYB5D1, POC5, H2BC14, WSCD1, SEC11C, ZC4H2, NUP93, CYP2S1, NEU1, CHD7, P2RY4, HLF, ZCCHC17, PMEPA1, FGFBP1, PIK3R3, ROR2, NOVA2, UROD, TONSL, EXOC7, TFCP2L1, DUSP1, FUZ, PGD, RNASEH2C, TMEM154, LST1, ATXN7L2, PCBD1, ZC3HC1, KLHL36, COQ5, TSPAN11, AP5Z1, NR1H3, PLIN2, CHGA, ASTN2, SLC43A2, CREG1, CDC123, FAM53B, CD300A, MAP1LC3A, GPR137C, FBXO2, SLC20A1, SH3RF2, RIBC1, BAX, MGST2, IL6R, GCNT2, RRP9, DOK6, ATG2B, DUSP2, ALPI, PMM1, TMEM14C, GTF3C5, CRISPLD2, BPNT1, SMAD6, BICDL1, MAP3K5, SAMD12, PNPLA2, MUSTN1, SCO2, RAP1GAP, CTDP1, CDK5, MAK, TTL, WFDC12, SLC2A9, PARP8, KRT14, ECI1, FMC1, GCLM, GSTA2, IL1A, MCOLN1, MRPS6, ZFP92, WDR91, BTG2, LPAR6, SHQ1, FTCD, TOP3B, YEATS4, TTF2, TMEM185B, MAP2K7, LSMEM1, DPT, NOX1, MOCS1, ZNF496, GPR149, TRMT44, ATG4C, MAST1, UCK1, MRPS16, CAMK2N2, PDCD2, ABCC4, UEVLD, PDK2, NAXD, ORAI1, INIP, ST6GALNAC6, FTL, GPC1, AP5S1, HOXA5, PIGM, TRMT1, SLC35D1, ATP6V1F, NTNG2, CALY, OAT, TBX6, HVCN1, STARD10, MEF2B, CGAS, GSTA5, WRAP53, IL17RA, HMGXB4, WDR62, SLC33A2, GPR137B, CADPS2, B3GNT8, WDR19, GNMT, SPRR2D, PCSK2, TNIP2, SPIRE1, MIEN1, FCHSD1, XYLT2, TRIM2, SEC22C, FPGT, RBSN, ENKD1, SLC2A13, SIRAL1, COLQ, PTGR2, TJAP1, WDR45, COQ8A, PAX3, MSH2, FBXL4, NR2F6, KCNAB2, EID2, SLC48A1, CRELD2, PGAP3, IER3, GEMIN4, EDC3, NDUFAF2, HOXD3, POLG2, BCL2L11, IFRD2, DDX31, MON1B, TRIM63, ATP6V1E1, RYR1, IL17RD, RNFT2, TEAD4, LCA5L, AGRP, BACH2, DCLRE1C, BLVRB, RBAK, ESD, CCDC85A, GCLC, MROH1, ELFN2, IL12RB1, HMGCS2, TYMP, SLC20A2, NR3C2, RASSF5, PSMC3IP, MRPS27, LYRM4, WHAMM, TRAPPC3, LDAF1, MRPS35, FNDC9, HDDC2, VPS11, XDH, CHRM4, SLC12A9, TMC8, LMF1, LRP3, EIF2B3, LZTFL1, KLF9, ITGA7, WNT6, JMY, LRRC61, GIPR, CIAO1, NELFCD, MYO1F, ACAP3, SNRNP35, SLC8A3, PRMT6, GPR153, VILL, GPLD1, INTS13, RAP1GAP2, RAC3, TPK1, SLC22A23, SDHAF1, DND1, GNGT2, SCAPER, PHF21B, TTC39C, AQP5, ETHE1, PICK1, KRT6A, XYLB, MMD, SLC30A1, SORD, KIF16B, LCMT2, ATAT1, JAKMIP3, ABCC2, LRWD1, POLR3A, CDH17, GPC3, ACYP2, TRIM7, TOX3, NLRP3, TALDO1, TFCP2, CCL24, ALAS2, LYST, TRAPPC5, ZNRF2, PKD2L2, BLOC1S1, CCDC85B, GINS3, PDK4, FAXC, GSDMD, RRN3, NWD1, PLA2G4A, ACOT13, TRAM1L1, MCEE, HSPA1L, PLEKHO1, GLUL, TEN1, ERF, SCG5, PAXIP1, PGM2, CMTM3, LGR6, CD320, TNFRSF1B, SLC1A2, TCF23, CACNB2, CARD14, CPXM1, DPP7, CLCN4, SYF2, NR1D1, SEMA5A, FBXL15, NUCB2, MC3R, DNAI2, RND1, RNF183, GSTM1, TENM4, ABCF2, BCCIP, HAS3, STRADA, TSTD2, IMMP1L, GTPBP1, ACADS, S100A1, MECR, BBS10, PTGS2, METTL26, GSTA4, METTL16, MSMP, C1QTNF5, ARHGAP39, MAPKAPK2, BLMH, COLEC11, DOLK, SLC16A13, AMN, PRCC, DNMT3L, CSRNP2, TSFM, SPIRE2, TMEM203, CAT, FBXL22, BCL6, WNT2B, SLC25A20, ANXA10, PSPC1, CXXC1, OGG1, ACACB, NR4A3, IL36G, SLC30A8, FBXO32, NQO1, CERK, ARHGEF10L, FANCI, VKORC1, ACOX3, MTMR11, KRT76, DNAAF3, ZFYVE26, SPSB1, MLH3, TLR4, MPV17L2, XPC, AIFM2, NUPR2, TDP2, CALR3, COQ6, AIF1, MGAT4B, NLRX1, NEUROD1, FGFR4, PUS1, ACTA1, GLT8D1, RFFL, ARHGEF4, SIX4, NECTIN2, ACSL1, MPPE1, STRA6, FNDC10, PCSK1N, TMEM179, ABHD2, TMEM255A, RHBDD2, MYOZ1, HACL1, PPP1R37, ETV5, ADGRB1, IL2RB, PPDPF, ENOX2, ADNP, CAGE1, SLX1B, USP39, TRMT61B, GLCCI1, ARHGEF9, EEF1AKMT4, MOB2, TRIM65, GINS2, LTC4S, FKBP7, NINL, AKNA, CEP135, APLP1, UAP1L1, LMTK2, ECM2, M1AP, NAAA, MMP10, MRGPRE, ACBD4, FBXL8, LIPE, SLC10A6, RFXANK, ATP6V1D, TAGAP, NINJ1, VMA12, VMP1, KRT8, SLC50A1, POU2AF3, MAB21L1, MAP3K20, SMAD9, HDHD3, SLC11A1, HIP1, CCNE1, HSDL1, ARHGEF15, TREM2, BBLN, MLPH, NMB, TIMM29, BLOC1S5

Column: PTR-40-6154-s001.xlsx-Sheet1-Unnamed_131
Genes (646): PPM1B, UTP25, ASAP2, NUP54, SAMD9L, ZHX1, HMBS, LRRC8A, RIGI, ROCK2, NAB2, SLC30A5, ADIPOR1, PFKM, ABLIM1, ADAMTS1, RMI1, SELENOW, YTHDC1, MRPL11, PCM1, FAM162A, SUPT7L, TANGO2, EBF1, CEP95, RCN3, CHPT1, YARS1, MTF2, SYT13, SEC16B, ZZEF1, AKIRIN2, IRAK4, PARP12, LBH, PKN2, SLMAP, CENPF, PURB, FBN1, TRIP13, SQLE, TSC22D2, LDHA, MYL9, SMCHD1, CHM, TRERF1, MYO5A, KIF20B, LSS, RFX1, FOXM1, CKAP4, WDFY3, PPP1R2, ITGB1, SMC4, NPHP3, TMEM87A, TERF1, SVEP1, LUC7L3, SLC4A7, TMSB4X, TM9SF2, VPS37A, UGGT2, AFF4, CCDC71L, STX11, MARCKS, ATRX, SLC25A36, FAM204A, SELENOP, BRWD1, ERCC5, ACAT2, CDC42EP5, TFG, FGFR2, RPS6KA3, PLAA, TXNDC9, CCND2, SMIM1, DAB2IP, FAM149A, APLN, ELMOD2, EMC10, ABRACL, ESYT1, CCAR1, EIF2S2, EIF5B, APPL1, SNAP23, GPC4, AMOT, SLC4A3, SLC23A2, AKAP12, ELK1, COL5A3, VGLL3, SRSF10, ACSL3, CNOT6, MAP1B, PLSCR1, TNPO3, SH3BGRL, OLFML2B, MEMO1, TRA2A, DZIP3, SCYL2, LAMB2, MELK, PDPN, DYNC1I2, MAP3K14, CPEB4, DPYSL3, MAPT, SUGP2, KPNA3, SH3BP5L, MGA, PSPH, CNOT7, SEPTIN8, LRIF1, AKAP11, NXF3, DERL1, APC, PCYT1B, SPOP, DCBLD2, OSR1, AQP1, MGST3, MLST8, LPCAT1, PRUNE2, ACP2, NEMF, PRDX4, MED20, PFDN4, CHAF1A, RSU1, CWC27, TMPO, FASN, CCDC50, LMNB1, SAFB, IARS1, GABPA, IRS1, PLRG1, PPIC, NUTF2, ATAD5, NEK7, WDR20, UBE3A, CHD9, NLGN2, SDC2, SEC62, CDC16, ZYX, DNTTIP2, BNIP3, POLA1, HNRNPH2, P4HA2, USP31, B3GALNT1, PCDH18, DHX35, EP300, SCARF2, TCF7L1, PKNOX2, MAP3K11, GLIPR2, ISOC1, STX2, SMARCD3, DNAJC2, FDPS, CDSN, HELZ2, ZBTB22, TM7SF2, GNG10, MAD2L1, ALDH1L2, SLTM, PCMTD1, LNPK, SMTN, DICER1, SMC2, COG3, TUG1, ARPC3, KIF5B, HNRNPD, SKIC2, CLK1, ANKRD26, BIRC5, ANKRD52, ARL13B, SDCBP, MCM4, KCTD5, SMG1, SNAPC1, TMX2, ZC3H11A, GOLGA3, SPACA6, CNPPD1, INSIG1, BMAL1, STIM1, CACNA2D1, SEPTIN6, MRGBP, RTCA, HDGFL3, ZMAT1, RBM7, RNF13, SEPTIN7, MAGI3, ZCCHC7, METTL9, VPS13A, PDZD8, RAB40C, TMSB10, TRIB3, DDX39A, SLC25A11, NDOR1, WARS2, SLC30A6, VCAM1, STK3, VBP1, NRG1, ARHGAP5, KMT2E, ITCH, SLC7A5, STAT2, TAF1D, BEX3, DERA, CDCA3, TCERG1, CNN2, NOP56, TUBA1A, B3GAT3, COPZ2, PDS5A, TNC, GTF3C2, RNF8, BCOR, NGF, NOL10, NNT, AFAP1, SRSF9, KNL1, CD2AP, NSDHL, POLR2B, TEX261, TERF2, ERO1A, CCDC174, PRSS23, ODF2L, TDRD7, UFSP2, MAP6, EFTUD2, FADS3, DIAPH1, HIGD1A, POLR3D, SECISBP2L, MT-ND2, SOX9, MED7, TRIP11, POLR3B, SNED1, SYAP1, CD99L2, KLF6, VTI1A, DDR2, MSLN, SAMD5, MOB1A, STEEP1, CARHSP1, PTN, ALDH18A1, PDK1, GOT1, DIAPH3, RNFT1, ASCC3, STX16, ZSWIM6, LAMA4, MRPL33, UGP2, EIF1AX, ERCC2, NCKAP1, MKI67, PLK2, GLIS2, ENO3, MYADM, NAPG, CENPE, ZMYM3, TMBIM1, FBXO11, GFM1, ROMO1, HNRNPA3, NR2F2, EIF2AK3, WRN, N4BP2, EXOC5, OGN, CMTR1, SLC29A1, DBNL, FBXO17, RABEP1, CSE1L, HOOK3, TRAM2, RB1CC1, THOC2, FZD1, SLC35E2B, ATAD2, TBX15, TOPBP1, NBN, RAD51, CHKA, NDEL1, SLC25A1, NUCKS1, LBP, SLC7A1, PBRM1, SMC3, CBX4, UBA3, VCAN, RSRC2, BRIX1, DDX19B, RNPS1, ACVR2A, CBX2, NOLC1, CCSER2, CDHR1, PYROXD1, RESF1, RANBP2, APPL2, ALAD, BUB1, DYNC2LI1, AACS, ATN1, DCAF17, STYX, TLE2, IRAK2, PSD3, CLCN3, NOP58, CTPS2, GIGYF2, NDUFB5, PCDHGA6, ZMYM2, PPIG, MAML2, NCAM1, FAM133B, RAP1A, CAPN2, RNF141, PRPF40A, ARSB, NAA50, NANS, NRN1, ELOVL6, RBIS, CCP110, ELAVL1, SEPTIN11, ZCCHC14, PPM1L, SMC5, NELFA, PARG, KLF4, TAF11, KATNAL1, CCDC91, ATP11C, MMS22L, SLC16A1, LHFPL6, WDR48, DNAAF9, THBS1, INO80E, CD248, HMGCS1, TPP2, RRM2B, AKAP9, IQGAP3, CAPN7, CDK13, DENND10, ACTA2, CXCL12, TRIM59, GMFB, ANAPC10, KCTD9, CEP295, ARL14EP, YTHDF3, SNRNP48, CDH11, HSD17B7, N4BP2L2, PTPN9, SRSF7, PTPDC1, CEBPZ, SPP1, ZFPM2, SHMT2, PCDH19, RAB33B, EPRS1, S100A10, SUZ12, CUX1, MEF2A, PGK1, TMEM184C, LUC7L2, DHRS9, SMC6, ZDHHC4, ANK2, TAF8, RUSF1, MED13, HS6ST1, AIMP2, ROCK1, TSC22D3, CDON, BRMS1L, MTHFD2L, PPP1R12A, MRPL42, SRFBP1, DHRS4, NFE2L1, PRKCI, CDC27, FST, FBXW4, PGM3, IL1RN, IKZF5, PIGB, SMAP1, PNN, MT-ND3, PHLDA3, ZFP57, SOCS4, LARP1, MAVS, SC5D, UBQLN2, POSTN, DEPP1, PNISR, SPIN1, VPS39, LRP6, MTSS2, LMF2, SLC25A40, ANP32E, INTS3, PTCH1, RAB5C, PSEN1, VPS54, DCN, DIDO1, FAM89B, RABGAP1, RDH11, EMP3, ARHGAP20, CCNL1, CEBPD, PALS1, PGGHG, IFIT1, RALY, IDI1, RNF5, SGO1, FKBP3, PHGDH, COX7B, SSB, CLK4, KPNA1, IGF1, DCLK1, KLC1, DLK1, RIF1, FAR1, ERBIN, SH3GL1, VIM, NCK2, TRNAU1AP, BOD1L1, GOLGB1, CACYBP, ANXA2, CCNA2, SUB1, TCEAL8, PCDHGC4, RUNX2, SNX12, EVI5, SCAMP2, VASN, LGALS9, SLK, TAF15, ZYG11B, TLE5, NFIB, FIP1L1, NDC80, OXCT1, ANXA5, HMGB2, EMC2, GET1, COX6A1, PHIP, ZBTB21, WTAP, RASSF2, FDFT1, UBP1, TBC1D8B, GSTM2, TUBGCP2, NKTR, STARD4, MAP4K5, BUD13, NEIL3, SREK1IP1, RLIM, ETNK1, ST7L, ZFYVE27, SPEG, APMAP, COLEC12, RNF11, DPP9, CAPZA2, MIS18BP1, SLF1, PCLAF, AP1S2, TUBB4B, PDLIM5, C1GALT1, GNPTAB, TIMELESS, UQCRB, MITD1, STIL, ZFHX4, UBE2B, PCYT2, SLC1A5, G2E3, SEH1L, RBMS1, ARPC5, FAT4, STAG2

Column: PTR-40-6154-s001.xlsx-Sheet1-Unnamed_132
Genes (1058): SMOX, RDH13, COLEC11, TEDC2, SLC16A13, MRPL12, ETHE1, CSF1R, ACOT13, ALG1, UPP1, HDHD3, H2AZ1, JAGN1, GRHL1, SDHAF1, DCTPP1, NIF3L1, PDF, MRPL53, ZSWIM7, TMEM14C, NSMCE4A, GPS1, NFATC2IP, HARBI1, POR, SORD, NECTIN1, FARSA, POLR3E, IL1A, MICU1, HLF, SLC25A47, PSMC5, FAIM2, SHQ1, SMG5, UTP25, COQ5, PSMC2, ABCC1, TMEM116, DHX30, UQCC2, ERN1, CNBD2, EFNA1, SORCS2, DNAJC12, PRDX1, BRF2, GTPBP3, STOML2, PDK4, LSM1, MMEL1, ARFGAP2, MOCOS, ATP13A4, URB1, CD300LB, HMGA2, ENTPD5, TMEM238, MREG, MED18, PLK3, NDUFB1, LOXL4, PFDN6, CDPF1, BLOC1S2, GDNF, ZNF394, PRR7, KRT16, RND1, PYCR3, TMEM158, NOLC1, DDX56, MRM3, PARS2, TIMM8B, TRMO, GCLC, MYH11, RXRB, GRAP, GNMT, ACTL6A, COX5A, PSMD9, RAB5IF, UQCC5, ANKRD9, PRTG, MCAT, GPATCH3, ACADVL, PELO, UNC45A, TAF1C, RPP14, DUSP2, HILPDA, AEN, MRTO4, ANKRD33B, UMPS, IL36G, CCDC85B, PSMB5, SLC1A4, MRPS30, SLC48A1, IFRD2, MAPKAPK2, TMEM202, NIP7, CD320, ZXDA, KRT5, BAG1, SLC7A11, EXO1, CDC45, TIMMDC1, MRPL3, VPS16, IL4R, OVCA2, UCP2, DNAAF5, JRK, SPTBN4, L3MBTL2, PSMB4, OBSCN, CHPF2, UBE2T, FEM1A, ZNRD2, LAPTM4B, OLFM1, BPGM, TXNRD1, UBL7, AARSD1, KLC2, COA7, FTH1, CLN8, RNF183, SOD1, YRDC, B3GNT3, LETM1, SMCR8, TMEM147, MPI, SRMS, CIAO3, TYMP, BOLA1, CEBPB, BLVRB, ELFN2, HDAC6, SPNS1, UPK1A, CGAS, CCDC30, ADGRA3, MINDY1, ITGB2, CDKL3, PSMA1, NPLOC4, AFG2A, PLET1, H2AJ, SUMF2, DEDD2, U2AF1, ATP5MC3, PGPEP1, SNRPA1, RIOX1, ATP6V0B, THEM6, CLPP, VCP, NAGPA, BPNT1, PIGW, TNFRSF21, VPS33A, WDR89, MAFG, MRPS18B, TMEM132A, SHMT1, FAM50A, UBAP1, LRRC14, VGF, UNG, CTSZ, SLC25A33, FAM174C, DYRK3, ZMYND19, PLAUR, SLC11A1, LYRM1, PSMB3, NQO1, ZPR1, AVPI1, DUS2, ALKBH7, MSANTD3, MRPL45, MRPL44, SGSM3, GCLM, RRP12, RBBP4, SLC35H1, RPA2, THBD, NOP2, ACAA2, CSRNP1, WRAP73, RPS29, GRWD1, CD93, IMP3, SLC33A2, GFER, OPRL1, UAP1L1, PSMD5, ARC, TUT1, VPS11, MIGA2, DUSP4, ZXDC, DGAT2, ANAPC7, PMM1, EXOG, GSR, MRPS34, TMEM203, KLF5, NME1, HELQ, CYC1, KRT8, C1QBP, CIB1, WDR75, PGD, FKBP4, POLRMT, NOMO1, SINHCAF, DUSP9, SEMA7A, IL33R, HMGCS2, DISP3, AGRP, ATP6V1H, EMC6, MRPS26, NOP9, CSRNP2, BYSL, PSMC3, NOP10, DUSP3, NEU1, HMGXB3, HNRNPAB, SLC16A10, PSMC4, TIMM13, KDSR, ALS2, SHKBP1, AMIGO1, RPS19BP1, MRPL10, ASGR1, VAC14, PHF5A, ADCK5, ATG101, ID2, RMI2, TMEM120A, PPCS, TDRP, EXOSC5, NEK10, RRAGA, CNBP, CD68, SAYSD1, DGCR8, OSGIN1, MTFR1L, HPDL, PSMD6, PHOSPHO1, GLA, ALDH3A1, OLR1, GDPGP1, CD9, SURF6, TNFRSF12A, TSPAN5, PRDM9, ECSIT, SGPL1, EPHA2, MOAP1, PHB1, NDUFS7, INTS10, JTB, PYCR2, KRT76, AUNIP, SLC12A9, POLR2G, UFSP1, NUP93, ATP8A2, DUSP1, NGDN, HSPE1, EXOSC2, CERS3, EIF4A3, PGRMC1, DDX54, ZNHIT3, ZBTB17, ATP6V0E2, SLC6A9, INTS11, COQ10B, CD300A, EIF2B3, SLC3A2, SLC35D1, ABCC4, PSMD14, NUBP2, KRT6A, LEMD2, MCRIP2, DDX21, LYSET, PIM3, PRKRIP1, SDHB, TOMM40, HTRA2, MCM3, ABCF2, SLPI, PSMB7, SIRAL1, UQCRC1, FBXL15, MMD, PSMA7, GSDME, PDHX, DDX28, LIPT2, PUS1, CERCAM, MCM10, RPUSD2, SLC20A1, ALYREF, TARBP1, LGR6, DTWD1, NUP50, HACD3, PGAM5, UBC, NDUFA8, CTSD, MARS1, RRS1, LRWD1, DNAJC11, MRPL16, PEX11A, LRRC14B, CTSL, CDCA7, ETV4, TYW1, CALR3, PTGES, CTDP1, ADPRH, TBL3, GSTA4, FEN1, SQOR, ABI3, SCO2, SAP30, TMEM101, AFG3L2, TIGAR, MTLN, PRSS16, GRHL2, BAX, NYX, HMOX1, CSTB, GABARAPL1, ME1, USP20, CFAP161, PSMD4, SQSTM1, ATIC, TWNK, RUVBL2, SYT7, MRPL34, PPM1G, SMIM26, SHMT2, SLC25A19, TESMIN, SERPINI1, STIP1, GBE1, SLC16A5, ANGPTL4, POLR1A, TECTA, GSTA1, UQCRQ, CTSA, RNF225, TIMM29, TOMM5, KLHL21, DOHH, SGF29, GALNT11, MCM7, CCT3, DEPDC7, TINF2, NELFCD, GPR137B, IRS2, AMPD3, TMED1, FLCN, COASY, RPS6KA1, CRELD2, TBCB, NUP62, TRPT1, MRPL2, MUL1, BCL2L15, SPR, FAM220A, NR2C2AP, PDCD2, XDH, CHCHD4, TLCD2, NUDT8, NUDT6, CCDC51, SF3B4, EIF1, ZNF697, DDX41, CCDC107, IER3, ARHGAP22, RPUSD3, RETREG2, MMP10, LRRC8D, SDC4, PTGS1, SRM, PNPLA2, CCDC86, TOR2A, ERCC8, KTI12, QRSL1, MLX, CHCHD1, WDR70, GRPEL2, FBXO2, ATP23, LIPE, FCSK, GPC1, ATF3, PDE2A, TALDO1, PSMC1, AFG2B, ETS2, PSMD13, DDRGK1, SLCO4A1, CIAPIN1, FASTKD4, HEATR1, SLC22A5, HGH1, POP7, AMHR2, SLC35E4, SLC19A1, CYSTM1, CCNE1, GPN2, MFSD6, CDC6, SPAG4, CCL2, FGD3, ITGB7, BOP1, FGFBP1, SERP2, TMEM38B, TCF23, SLC35E3, TPST2, SLC8B1, DND1, SNRNP35, TRUB2, TGM3, WIPI2, PITHD1, GSS, GABARAPL2, METTL13, TBC1D2, EEF1AKMT4, ROM1, NPHS1, PIN1, HDHD5, DHPS, FAM180A, CLP1, KCNAB2, ATP6V1C1, EHD1, GEMIN6, ARL4C, PSMD7, GPRIN2, TRMT61A, PSMA2, ASPSCR1, HSPA14, BSPRY, TINAGL1, PDCD2L, WFDC3, RTN4IP1, WDR46, DDX18, DNASE2, NUBP1, MUS81, AOPEP, ST6GALNAC4, MOCS3, EIF3D, PPP1R15A, MED29, GTPBP1, MAST1, PSMA3, THOP1, UBOX5, BRME1, TTC27, PRKAR1B, FITM2, POLE4, CPT1A, MED17, ABHD1, UTP4, UVRAG, NRXN2, ABHD4, CTSB, NOTCH4, RHEBL1, ZC3HC1, LIF, SUMO3, TXN, MRPS6, MSMP, SLC20A2, ITPRIPL2, PSMA4, DLGAP1, RHOBTB2, SLC40A1, AHSA1, GSTO2, DERPC, WDR73, GPX4, DHX8, CHCHD2, TXNL4A, MAP2K3, RAMP3, CAD, PSMD2, MARK1, MON1A, DHRS3, DRC9, PAM16, FASTKD3, GSTM1, EIF3G, WDR74, EXOSC4, OGDH, CCR7, KCTD13, SNRNP25, TUBA4A, GLUL, PSMB6, COQ6, MRM2, TAF12, HSPA1A, MEF2B, MMP3, CREG1, NXT1, DNMT3L, NOL6, B3GALT6, GTF2H4, RRN3, RELT, MFAP3L, CLPTM1, NDUFV1, PADI2, HSPH1, PSMA6, CDT1, ALOXE3, CDK2AP2, SMG8, GLRX5, GALR2, SBK1, HMGA1, FTL, AAR2, SMIM12, GDPD1, LACTB, HSPBAP1, DHRS7B, ARHGAP44, PSMA5, GPRC5A, RECQL4, POLR1C, POLD1, MLKL, YPEL5, UQCR10, RPL7L1, OGG1, TATDN2, GSTA5, UBE2O, DDX31, SIN3B, GSTA3, PRDX6, ALKBH2, RAB20, OSER1, WDR55, PPA1, PPP1R3F, GPANK1, TNFAIP2, PES1, SLC12A8, PARD6B, SLC25A37, PUS7L, MRPL46, TXN2, PHLDA1, DDIT4, FXR2, ODC1, ARV1, BLOC1S4, MED28, DNPH1, COMTD1, LAYN, FOSL1, PDXP, CMTR2, SMYD3, CMSS1, PAFAH2, MRPL22, MCM5, MYO16, FOXF2, RIBC1, RBM38, POLR2E, IFRD1, ETV5, SMYD4, CD53, SERPINE1, FAM53A, NOP16, DHX35, TEX2, TSKU, PRMT1, IQCK, CAT, TOR1A, PTGES2, PROCR, USP39, WDR18, PRPF4, ZNHIT2, REEP6, FTSJ3, IGHMBP2, UCK1, WHAMM, ABCB6, GSTA2, PRMT7, DUSP28, POMP, PSMG3, PRUNE1, ZFAND2A, PTRH1, NOC2L, ELFN1, AARS2, ESD, PARL, ACSBG1, GEMIN5, SLC35B1, ABCC2, CISD1, PFKFB4, GET3, PEX16, SAC3D1, DNAAF2, GIPC2, LPIN2, PTTG1IP, PSMD12, NEURL3, FOXRED1, TWIST2, RCC1L, PIM1, HBEGF, EPS8L2, GPAT3, GCH1, MAFF, MTX1, SNRNP40, SEC11C, BUD23, PRMT6, ZDHHC14, CDC34, ELAC2, IER5, EEF1A2, SLC61A1, COMMD5, ELP1, TOMM20, PPM1F, MMP15, CBR3, SEPHS2, LBHD1, SLC5A6, POLR1E, ADPRM, PLEKHO1, NDUFAF6, NLE1, GRPEL1, RAN, RNASEK, IL17F, TRMT2A, ATAD3A, PRRG4, TREML4, PNKP, BATF3, DPH2, CD63, RAE1, SLC15A3, RIOX2, RBM19, DNAJA4, RPA1, CARS1, CHAF1B, ABITRAM, ADSS1, PTPN22, RPS19, BDKRB2, TRMT6, POLR1B, ADRM1, DDX27, SLC26A6, COPRS, EPPK1, TAF6L, SETD6, RAP1GAP, ORAI2, NR4A3, MED22, MRPS7, TNS4, SLC66A1, FSD1, RNASEH2C, DNAJB1, PIK3R5, PLIN2, PPAN, EIF6, RENBP, MRI1, DRG1, SDCBP2, KLHL10, MRPL43, SLC52A2, ATP6V1F, ALG3, RRP9, TIMM50, BDKRB1, TSFM, CFAP298, CREB3, ABT1, ABCF3, NTMT1, EIF1AD, UTP18, IGFBP4, GSTO1, AARS1, CYB5A, DUS1L, CD72, TIMM10, UROD, HSPBP1, NUDT22, CBR1, ATP1A1, ATG14, CLBA1, CYP26B1, NSMCE1, GPN1, HYOU1, CELSR1, POLR2H, SAXO4, GSTP1, SLC35F6, CCDC124, DNAJA3, HSPA4L, RITA1, NCBP1, PRPF19, VPS37B, PCNA, FGF21, LTA, EPB41, NDUFC1, CADM4, GLMP, FDXR, MPC2, PWP2, PAK1IP1, PDSS2, GP1BA, HAGH, PDCD11, MRPL38, IL18RAP, NR1D1, ASIC1, PSPH, LSMEM1, VMP1, STOM, ATP6V1B2, DPP7, TSR1, MCTS2, CCT7, EIF3B, MYBBP1A, EIF2B4, TMEM179, MRPS24, RASGEF1B, SRXN1, DUSP12, OXTR, FGFR1, SLC15A4, ACADL, PTGS2, TSEN2, TRMT1, PABPC1L, MCM2, COX14, CHAF1A, ZMYND12, DUT, MYL6B, NHP2, LCMT2, SSTR5, PVR, NOA1, KLHDC4, SLC19A2, HSPB8, ELP5, SLC39A11, POP5, ORAI1, BIN1, LTBP1, ITGA7, CCDC117, THOC5, PSMD11, BAMBI, SGK1, RNASEH2A, MFSD1, SLC25A5, COMMD2, PLA2G4A, SLC17A5, ALAS1, SNRPB, ZFPM1, MYDGF, IL12RB1, NOB1, PSMD3, CYCS, ARHGAP45, MRPL57, CLNS1A, PITPNC1, VMA12, NOL9, OTUD3, SLC10A3, ITPRIP, SLC22A23, HVCN1, PDGFA, WRNIP1, IFI30, SELP, ZWINT, TUBG1, ITPA, FRAT2, ALPI, SLC16A11, MEAK7, KANSL2, NLRP3, SAT1, TAGAP, ATF6B
